Paper: PMC4651506 (part 3 of 4)
Source: Rummagene, which extracts columns of genes from supplementary tables. Genes are given as human symbols even where the study used another organism, and not in the table's order.

Column: pone.0143436.s003.xlsx-C2-Gene_Symbol
Caption: 926 and 893 DEGs, respectively. More detailed clustering results with DEGs are shown in **S3 Table**  List of genes in each cluster.(XLSX)  Click here for additional data file
Genes (869): AADACL3 ABCA1 ABCC2 ABCC4 ABCG2 ABHD4 ABI3BP ABO ACAP2 ACAT1 ACBD3 ACBD5 ACSF2 ACSF3 ACSS2 ADAM15 ADAM9 ADAMTS6 ADCY10 ADD3 ADGRE1 ADGRL3 ADM AFDN AFF1 AGPAT3 AGTR1 AHCYL2 AKAP11 AKAP12 AKAP13 AKAP7 ALDH1B1 ALPL AMBRA1 AMY2B ANAPC5 ANKIB1 ANKRA2 ANKRD27 ANKRD33 AP1B1 AP1G1 APOA1 APOBEC3F AQP4 ARHGAP17 ARHGAP21 ARHGAP25 ARHGAP28 ARHGAP5 ARHGEF12 ARHGEF3 ARID3A ARID5A ARID5B ARIH2 ARK2N ARL15 ARL4C ARMCX1 ARMCX2 ARMCX3 ARSL ASAH1 ASB3 ASB6 ASH1L ASXL2 ATAD2B ATG4D ATOH8 ATP13A3 ATP1A1 ATP2B4 ATP8B1 ATRN ATRNL1 ATXN7L1 B3GAT3 B4GALT4 BAZ2A BBS4 BCL2 BCL2L14 BEND5 BEX3 BLNK BMP2K BRD10 BRD4 BRWD1 BTBD16 BTRC C1orf35 C8orf34 C9orf43 CAB39 CADPS2 CALML4 CAMK2N1 CAMKMT CAMTA1 CARD6 CARMIL1 CAV1 CAVIN1 CBLB CC2D2B CCDC126 CCDC15 CCDC181 CCDC191 CCDC3 CCNB1IP1 CCNT2 CCSER2 CCT6B CD14 CD160 CD3D CDC42SE1 CDH4 CDIP1 CDK15 CDK19 CDKL5 CDKN1B CDS1 CEMIP2 CEP104 CEP162 CEP20 CEP70 CFAP299 CFAP47 CFAP97 CHD2 CHD6 CHD8 CHMP4B CHMP5 CHN1 CHTOP CIPC CIRBP CIRSR CLDN8 CLINT1 CLK2 CLSTN1 CMTM7 CMTR1 CNBD1 CNNM3 CNNM4 CNOT1 CNOT11 CNTN5 CNTNAP5 COG5 COL1A2 COL24A1 COL4A5 COL5A3 COMMD1 COMT COPG1 COQ4 COX4I2 CRABP1 CREBBP CREG1 CRTC3 CSRP2 CTBP2 CTCF CTDSPL2 CTH CTNND1 CYB5A CYB5R4 CYCS CYP1B1 CYP4F3 CYP7A1 CYRIA CYTH1 CYTIP DACH2 DALRD3 DAXX DAZAP2 DBN1 DCAF7 DCDC2 DCP2 DCTN4 DDX17 DDX6 DDX60 DEGS2 DHRS3 DHRS7 DIDO1 DIP2A DIP2B DIP2C DIPK2B DKK1 DLC1 DLL4 DNAH14 DNAJA1 DNAJB2 DNAJC6 DNPH1 DOCK6 DPP10 DPP8 DUSP16 DYRK1A DZANK1 EBF1 ECI1 ECSIT EDNRA EDRF1 EFHC2 EFNA5 EFNB2 EGFLAM EIF4EBP3 ELAPOR1 ELK4 ELMO2 ELP4 EMP2 ENPP4 ENTPD1 ENTREP1 EP300 EPAS1 EPB41L4B EPHX1 EPS15 ERAP1 ERBB3 ERICH6B ESYT2 ETV7 EXO5 EXOC2 EXOSC1 EXTL3 EYA4 F2RL2 FAM171A1 FAM217B FAM78B FBLN5 FBXL12 FBXO11 FBXO22 FBXW11 FBXW7 FCF1 FCHSD2 FDFT1 FDPS FEM1B FEM1C FERMT2 FES FGD4 FGF1 FGF14 FGFR2 FHIT FLNB FMN2 FMO1 FMO5 FNBP1 FNBP4 FOXJ2 FOXP1 FRAS1 FRG1 FRMD4B FRY FSCN1 FST FSTL5 FUNDC1 FUT2 FUT8 FYN FZD5 FZD6 GAB1 GABARAPL2 GARRE1 GAS1 GASK1B GATA2 GCSH GDI2 GIPC2 GIT2 GLI2 GLRA2 GNA14 GNAQ GNAS GNB1 GNG5B GNL1 GNPTG GOLGB1 GOPC GPBP1 GPC5 GPR108 GPRC5C GPX3 GRIA1 GRID2 GRIPAP1 GSTA1 GSTA2 GTF2A1L GTPBP1 H1-0 H3-3B HACD2 HACD4 HAND2 HAPLN1 HDAC5 HDGFL3 HERC6 HEY1 HMGB1 HMGB3 HMGCR HMGN3 HNRNPA2B1 HNRNPA3 HNRNPD HOXA9 HOXD11 HOXD8 HSPG2 HTRA4 HYI ICA1 IER2 IFI27L2 IFI35 IFI6 IFIT1 IFIT3 IGF1R IGSF9 IKZF4 IL11RA IL1A INO80C INSIG2 INTS8 IPCEF1 IQCB1 IRF1 IRF2 IRF2BP2 IRF2BPL IRF3 IRF6 ITGA8 ITPRID2 JAK2 JARID2 JAZF1 JCAD JPT1 KAT7 KCNH8 KCNJ3 KCNMA1 KDM3B KDM6A KERA KHDC4 KHNYN KIAA0232 KIF22 KLC1 KLHL18 KLHL2 KLHL24 KLHL4 KLHL9 KMT2C KMT2E KMT5B KRIT1 KTN1 L2HGDH LAGE3 LAMA2 LAMB1 LAMB2 LAMC1 LAPTM5 LARP4B LARS1 LEF1 LENG8 LHFPL6 LIFR LNX1 LPCAT2 LPIN1 LPIN2 LPL LRIG2 LRP1B LRRC28 LRRC4C LRRC57 LUM MAB21L3 MAGI1 MAGI2 MAL MAN1C1 MAN2C1 MAP3K14 MAP3K20 MAP4K3 MAPK1IP1L MAPK3 MAPKAP1 MARCHF6 MAST4 MATN2 MBLAC1 MCC MCF2L2 MECOM MED13 MED13L MED15 MED26 MED30 MEF2A MEIOB MEIS1 METTL17 METTL22 MFNG MGRN1 MGST1 MIMS1 MITF MME MMP2 MMUT MNS1 MOB1B MOB4 MOCS1 MORC3 MOV10 MPPED2 MSC MSI2 MSS51 MTMR11 MTRF1L MTSS1 MYH14 MYL6 MYO1F N4BP1 NAAA NAALADL2 NANOS1 NAP1L3 NCALD NCOA1 NCOA2 NCOR1 NDP NDRG4 NEK5 NELFB NFYC NGLY1 NGRN NHERF2 NHP2 NIPBL NIPSNAP2 NISCH NKAIN2 NKTR NLK NMU NOC3L NOL4 NOTCH1 NR2C1 NR2F2 NR3C2 NREP NRG2 NSD3 NSMCE4A NUDT16L1 NUDT2 NUMA1 NUP188 NXF1 NXPE1 OAT OAZ1 OGFR OLFM3 OLFML3 OPA1 OPHN1 OR2M4 ORC4 ORM1 OSBPL11 OSTF1 OTUD1 OTUD5 OXCT1 OXTR PAFAH1B1 PALM PAN3 PARD3 PARP12 PARP9 PATZ1 PAXBP1 PBXIP1 PCED1A PCED1B PCGF2 PCM1 PDCD4 PDCD6IP PDE6D PDGFRA PDLIM4 PDS5B PDSS1 PECR PER2 PHF6 PHYH PI15 PICALM PIGF PIGN PITPNC1 PKHD1 PLD1 PLD5 PLEKHA5 PLEKHF2 PLLP PLPP3 PLXNC1 POLG2 POLR2B PPIP5K2 PPM1B PPM1D PPM1K PPP1R12A PPP1R13B PPP2R1B PPP4C PPTC7 PRDM5 PREX2 PRICKLE2 PRKACA PRKAR1A PRKCZ PRKD1 PRKG1 PROC PRPF39 PRPF40B PSAT1 PSD3 PSMB4 PSMD14 PSME2 PSPH PSTPIP2 PTCH1 PTEN PTH1R PTK2 PTPN9 PTPRC PTPRD PTPRF PTPRG PTPRR PXN PYGO2 PYROXD1 QKI R3HCC1L RAB9A RAC3 RALB RAP1A RAP2C RAPGEF2 RBBP5 RBM10 RBM12B RBM25 RBM47 RCOR3 RDX REPS2 RESF1 RFX1 RGL1 RGS11 RHOT1 RIC1 RIMKLB RIMS2 RIPOR3 RMP64 RNF121 RNF128 RNF168 RNF20 ROBO1 ROR1 RPF1 RPL36A RPRD1A RPS18 RPS6KA5 RPTOR RSBN1L RSF1 RTN4RL1 RUNDC1 RUNX1T1 RYBP RYR2 SAGE1 SAMD8 SAMTOR SATB1 SCAF11 SCAF4 SCAF8 SCML2 SCYL2 SDCBP2 SDK1 SEC61A2 SEMA3D SEMA3G SEMA4B SERTAD3 SESN1 SESTD1 SETD3 SGSM1 SHCBP1L SIK2 SIK3 SLC13A1 SLC22A15 SLC24A4 SLC25A12 SLC25A14 SLC25A29 SLC25A30 SLC2A4RG SLC31A2 SLC39A11 SLC39A2 SLC41A1 SLC60A1 SLC75A1 SLF1 SLMAP SLTM SMAD2 SMARCA5 SMARCAD1 SMC6 SMCHD1 SMG1 SMOC2 SMOX SMTN SNAP91 SNAPIN SNX29 SNX4 SNX6 SOAT1 SON SORCS3 SORL1 SOWAHC SOX5 SP100 SP140 SP2 SPAG9 SPARC SPOCK2 SPTLC1 SRP19 SRPK2 SRSF10 SRSF11 SSBP2 ST13 STAG1 STAT4 STC1 STK33 STRN3 STXBP1 STXBP3 STXBP5 SUN2 SWT1 SYAP1 SYBU SYMPK SYNPO2 SYT13 SZT2 TACC2 TAF5L TATDN1 TBC1D10A TBCEL TBK1 TBL1X TC2N TCF12 TCP11L2 TCTN2 TDRD7 TENT4B TET1 TET2 TET3 TFB1M TGFB2 TGFBR3 TGM2 TGOLN2 THRA TIAM2 TIGD4 TJP1 TJP2 TLE1 TM2D3 TMBIM6 TMEM106B TMEM130 TMPRSS2 TMSB4X TNK1 TNPO3 TNRC6A TNRC6C TOGARAM1 TOR3A TPRG1 TRIB2 TRIM56 TRPC1 TRPM3 TRPM6 TRPS1 TSHZ1 TTC21B TTC29 TTC7B TTF1 TTLL5 TTN TUT4 TUT7 TXNL1 TYK2 UBA1 UBB UBE2E2 UBE2O UBE2W UBR2 UBR3 UBR7 UNC45A UNC45B UNK UPF2 USP34 USP37 USP7 VAMP8 VAT1 VPS26A VPS36 VPS4B VPS53 WAPL WASF2 WASL WDFY1 WDFY3 WDR17 WDR47 WDR62 WDR7 WNK3 WSB1 WWP1 YTHDC1 ZBTB44 ZC3H12D ZC3H13 ZEB1 ZFAND6 ZFYVE1 ZFYVE16 ZHX2 ZMYM6 ZNF227 ZNF333 ZNF350 ZNF382 ZNF419 ZNF423 ZNF445 ZNF558 ZNF567 ZNF582 ZNF672 ZNF677 ZNF830 ZYG11B

Column: pone.0143436.s003.xlsx-C3-Gene_Symbol
Caption: 926 and 893 DEGs, respectively. More detailed clustering results with DEGs are shown in **S3 Table**  List of genes in each cluster.(XLSX)  Click here for additional data file
Genes (668): ABCA2 ABCD4 ABHD13 ACAD11 ACADSB ACADVL ACAN ACAP3 ACO1 ACRBP ADAMTS3 ADGRL3 ADK ADORA3 ADSS1 AFM AGER AHR AKR1E2 AKT3 AKTIP ALDH1L1 ALDH2 ALG3 ALG5 ALX4 ANK1 ANKFY1 ANKRD13A ANTKMT APIP APOA4 APOLD1 ARF4 ARHGAP28 ARHGEF10L ARHGEF5 ARNT ARSD ARSK ART4 ARV1 ARVCF ASCC1 ASF1B ATG4A ATP13A4 ATP6V1C2 ATRAID AVPR2 AZU1 B4GALT3 BACH2 BATF3 BBS5 BBX BCL11A BCL2L1 BCL2L11 BCL2L12 BMP15 BSCL2 BTBD9 BTF3L4 C11orf52 C1QTNF2 C1orf21 C2CD4A C4BPB C5 C9 CA10 CA14 CACNA2D3 CALML5 CAMKV CASKIN1 CASQ2 CBLN2 CCDC120 CCDC167 CCDC7 CCDC93 CCL15 CCL27 CCL28 CCSER1 CD151 CD164 CD44 CD46 CD55 CD80 CDC14A CDC16 CDC42EP3 CDC73 CDIPT CDK15 CDYL CEBPD CEND1 CENPT CERS3 CERS4 CHCHD6 CHGA CHID1 CHMP2B CHPT1 CHRD CLCN4 CLDN5 CLEC18A CLU CMC2 CNTN6 COA1 COL21A1 COL24A1 COL2A1 COL8A1 COMMD3 COMP COP1 CP CPB2 CPD CPQ CRAT CRIM1 CSN2 CSRP2 CSRP3 CSTF1 CTNNBL1 CTSF CUTA CUX1 CXADR CXXC5 CYB561D2 CYBA CYP19A1 CYP2J2 CYP4F22 DAAM2 DAB2 DAB2IP DACH2 DAP DBI DBNDD1 DCTN6 DDIT4L DDRGK1 DDX41 DEAF1 DES DGCR6L DHX37 DLG1 DMD DNAAF4 DNAJB12 DNAJC12 DNAJC3 DNASE1 DNASE1L1 DNM2 DOCK3 DPH7 DPP10 DPP7 DTYMK DUSP10 DUSP19 DYNLRB1 EAF1 EEF1A2 EFEMP2 EFHC1 EGLN1 EIF3G EIF4EBP2 EIF5 EIPR1 ELN ELOVL5 ELP3 EMC7 EMID1 EMILIN3 ENOX2 ENSA ERCC5 ERCC6 ERLEC1 ESR2 ETS2 ETV6 FADS3 FAF2 FAM131C FAM167B FAM222A FBRSL1 FBXL15 FBXL17 FCRL5 FGFR1 FHOD3 FIBCD1 FIGN FKBP1B FNDC1 FNDC3A FOXO3 FSHB GABARAPL1 GABRG1 GADD45G GALNS GALNT3 GAMT GATC GC GCKR GFAP GFPT1 GGA2 GGCX GGH GGT1 GHRHR GLA GMDS GNG12 GNG3 GPHN GRAMD1B GRAMD2B GREB1 GRIA3 GRIK5 GTPBP8 H1-5 HACD3 HAND2 HDAC6 HDLBP HGD HIGD1A HLA-DRB4 HOXA7 HP HPCA HPS3 HRC HS1BP3 HSD11B1L HSD17B2 HTR2A HTR2C ICAM1 IGF1R IGF2 IGFBP7 IGSF21 IL12RB2 IL13RA1 IL23R IL34 IL4R IL6ST IL7 ILKAP INA INTS4 IRAK1 ITCH ITGB1 ITGB3 ITPKC KAZN KCNA2 KCND2 KCNE1 KCNIP4 KCNK3 KCNQ1 KDR KIF14 KIF26B KIFC2 KLK4 KREMEN1 L3MBTL2 LAMA5 LBP LCN1 LDHD LGALS8 LGMN LHFPL2 LIMK2 LMBR1 LPP LRMDA LRPAP1 LRRC4C LRRC58 LTBP1 LTBP4 LY96 LYSET LYVE1 LYZ MAD1L1 MAGI2 MAGT1 MAP2 MAP2K4 MAP3K3 MARCHF2 MARCHF9 MARCKS MAST1 MAT2B MBD2 MBP MCFD2 MED8 MFAP4 MFGE8 MKX MLLT10 MMADHC MMP3 MOB3C MON1A MON2 MORC4 MORN4 MPV17L2 MPZL2 MSRA MTTP MUC15 MUC5B MYBPC3 MYH6 MYH8 MYH9 MYO10 MYO19 MYO1F MYOM2 NAA30 NAGLU NAGPA NAP1L1 NATD1 NAXD NAXE NCEH1 NCOR1 NDST4 NDUFA5 NEB NECTIN1 NEIL1 NEK5 NEK7 NENF NFE2L3 NFIB NFU1 NGB NHEJ1 NIT1 NKX6-2 NPC2 NPDC1 NR1H4 NR2E1 NR3C1 NRG3 NRN1 NTF3 NUCB1 NUDT3 NUP214 NUPR1 NYAP2 OBSL1 OCIAD2 OGFOD3 OLFML1 OPRK1 OR1J4 ORMDL3 P2RX4 PAQR3 PAQR5 PARD3 PARP16 PBRM1 PCBD2 PCDH20 PCGF5 PCGF6 PCLO PCMTD1 PCSK1N PDCD6 PDE1B PDE4B PDE8B PDLIM5 PEX13 PFKFB4 PGS1 PHF7 PHLPP1 PHOSPHO1 PHTF2 PHYHD1 PIGG PIP5K1A PKP2 PLD3 PLEKHH1 PLG PLPP1 PLPPR5 PLTP PLXNA2 PMEPA1 PNKD PNOC POLD4 POLM POLQ POU1F1 PPP1R12B PPP1R14D PPP1R1C PPP2R1B PPP2R2B PPP4R3A PPRC1 PRAP1 PRDX4 PRICKLE4 PRKAR2A PRKCA PRKCB PRKG1 PRLR PRM1 PRM2 PROC PROS1 PRSS2 PSAP PSEN2 PSMC3IP PSORS1C2 PSPH PTPA PYCR1 PYGM QSOX1 QTGAL R3HDM4 RAB15 RAB22A RAMP1 RANBP6 RAP1GDS1 RAPH1 RASAL2 RB1CC1 RCE1 REEP2 REG3G REXO2 RGS14 RHBDL3 RHOB RHOBTB2 RILPL1 RIMBP2 RNF130 RNF166 ROS1 RPLP1 RPN2 RREB1 RRP9 RXRG S100A13 S100PBP SAP30L SBNO2 SCMH1 SCN1B SCT SDC1 SDC2 SDS SEC11C SEL1L SELENOM SEMA6A SEPTIN6 SERP1 SESN1 SEZ6L2 SFTPB SFTPD SH2B3 SH3KBP1 SIGIRR SIGMAR1 SIRT2 SLAMF6 SLC12A4 SLC16A12 SLC16A7 SLC17A5 SLC18A1 SLC1A5 SLC22A23 SLC22A8 SLC24A5 SLC25A10 SLC25A17 SLC25A21 SLC29A1 SLC2A2 SLC2A3 SLC2A4 SLC33A2 SLC35B2 SLC35F3 SLC36A2 SLC37A3 SLC39A14 SLC41A1 SLC4A4 SLC50A1 SLC66A1 SLC66A2 SLC6A14 SLC6A8 SLC71A2 SLC9A5 SLC9A9 SLX1B SMAP1 SMC1A SMYD3 SNX25 SNX8 SOCS3 SORT1 SP7 SPAG16 SPATA17 SPDL1 SPOCK3 SRPRB SRPX2 SRRM2 ST14 STARD8 STIL STIM1 STK11 STX11 STX12 SULT4A1 SUSD6 SYK SYN3 SYNGR2 TBC1D22A TCTA TEAD2 TENT5C TESC TFPI TFRC TGFBR1 TH THBS3 TIMM17B TKFC TKT TLE3 TLR4 TMED3 TMED9 TMEM125 TMEM131 TMEM176A TMEM181 TMEM68 TMX3 TNFRSF18 TNK2 TNNI1 TNNT3 TNPO3 TOMM40L TPM1 TPP1 TPST1 TRAPPC13 TRIM50 TSPAN16 TSPAN17 TSPAN32 TTC29 TTC7A TTLL11 TTYH2 TUBB3 TXNDC15 UBA5 UBE2H UBE4B UBL3 UGP2 UHMK1 UNC50 UNC5C UPP2 UPRT UROD USP15 UTP18 VAV1 VMP1 VOPP1 VPS35L VSTM2L WDR7 WDR81 WNT5B WWC1 XKR6 XYLB YIF1A YKT6 YWHAQ ZCCHC7 ZDHHC4 ZFYVE21 ZMYM3 ZMYM6 ZNF540 ZNF541 ZNF652 ZNF98 ZZEF1

Column: pone.0143436.s003.xlsx-C4-Gene_Symbol
Caption: 926 and 893 DEGs, respectively. More detailed clustering results with DEGs are shown in **S3 Table**  List of genes in each cluster.(XLSX)  Click here for additional data file
Genes (651): A2M ABCA5 ABCA6 ABCB11 ABCB6 ABHD12 ABHD12B ACAA1 ACER3 ACSS3 ADA ADAMTS10 ADAMTS18 ADGB ADGRF1 ADGRV1 ADI1 ADORA1 ADRB1 AFF2 AGA AGPAT2 AIF1L AIFM2 AKR7A2 AKT2 ALDH3B1 AMOTL2 ANKRD33B ANKRD44 ANKRD55 ANKS1B AOAH AOPEP AP1S2 AP2B1 APBB1 APBB2 APLP2 APMAP AQP9 ARFGEF1 ARFGEF2 ARHGAP28 ARHGAP42 ARHGEF17 ARHGEF18 ARID3A ARL8B ARMC10 ARMH3 ARNT2 ARRDC2 ARSB ASB11 ASRGL1 ATP10B ATP10D ATP12A ATP13A1 ATP2B2 ATP5PO ATP6AP1 ATP6V0B ATP6V0E1 ATP6V1A ATP6V1B2 ATP6V1C2 ATP6V1H B3GNT6 BACE1 BAIAP2L2 BBX BCAP29 BEX4 BLCAP BMPR2 BPI BRAF BRF2 BTBD3 C19orf53 C1GALT1 C1QTNF4 C1orf216 C4orf33 C8B CA3 CACHD1 CACNA1C CACNA2D4 CADM1 CADM2 CADPS CAMK1 CAMK2G CAMK4 CARS2 CASQ2 CBR1 CCDC7 CCNA1 CCNK CCSER1 CD163 CDC42BPG CDK19 CDK6 CDR2 CEBPA CEBPB CHCHD4 CHCHD6 CHL1 CKAP2 CKMT1A CLCN5 CLIP1 CLN8 CLPP CLSTN2 CMKLR2 CNDP1 CNGB1 CNNM4 COBL COL24A1 COL25A1 COL4A1 COLEC12 CPEB4 CPN2 CPXM2 CRIP1 CRTC3 CRYAB CSMD2 CSN1S1 CST3 CST6 CTBS CTNNAL1 CTNNB1 CTSA CTSB CTSD CTSZ CUX1 CWF19L2 CYP11A1 CYP19A1 DACH2 DDA1 DDB1 DDHD2 DGKD DHCR7 DIAPH3 DLC1 DLG2 DMRT1 DNAH10 DNAH14 DNAJC16 DOCK1 DOCK2 DPP6 DST DUSP29 DYNC1I1 DYRK2 ECHDC1 EEA1 EGF EGFL7 EGLN1 ELF5 ELOVL1 ELOVL2 EML2 ENPP5 ENTPD4 EPHA4 EPHB1 EPN3 ERBB2 ERI2 ERMARD ESRP2 ESYT2 ETNPPL F2RL1 F9 FABP5 FADS1 FADS2 FAH FAM163A FAM219A FAN1 FASN FAT1 FBN2 FBXL16 FBXO31 FBXO6 FCRL1 FDX1 FDXR FECH FH FITM1 FLRT2 FLRT3 FLVCR2 FOLR1 FRRS1 FSTL1 FSTL5 FXYD4 FZD4 GABRE GALM GALNT10 GAPVD1 GAS7 GATA3 GATB GDE1 GDPD2 GFI1B GGA2 GGCT GGH GGT6 GLA GLB1 GLE1 GLS GM2A GNA15 GNS GON4L GPAM GPR149 GPR158 GPR68 GRAMD1B GRAMD2A GRID2 GRK7 GRM7 GRN GRPEL2 GSTT1 GTF2B GULP1 HAAO HADHB HCRTR2 HCST HENMT1 HES1 HEXA HHIP HIBADH HLA-DRB1 HLA-DRB5 HMCN1 HMGB3 HMGN4 HPGD HPSE HS2ST1 HSD17B12 HTR1D HVCN1 HYAL1 IFFO2 IFI30 IFNLR1 IGF2 IGFBP2 IGFBP3 IGFBP7 IGFL3 IL18 IL23R IL2RG IL6 IPMK IQGAP3 IQUB IRX3 ITFG1 ITGA9 ITIH5 ITM2C KCNE1 KCNT2 KDSR KIAA0753 KIAA1755 KIF23 KIF5C KIFAP3 KIFC3 KIRREL1 KIRREL3 KRTDAP LAMA2 LAMA5 LAMP1 LAPTM4A LGALS4 LHCGR LHFPL2 LIMS1 LIPG LLGL2 LOXL1 LRBA LRRC38 LTBP1 LYPD6 LYST M1AP MAN2B1 MAP1LC3A MAP2K1 MAP2K3 MAP3K13 MAPK12 MAPK14 MARCHF6 MAT2B MCOLN1 MDFIC ME1 MED13L MFRP MFSD11 MFSD2A MICALL2 MICU2 MIOX MMGT1 MND1 MON1A MPP7 MS4A8 MTPAP MUC5AC MYCBP2 MYL11 MYLIP MYO18A MYOM2 MYOZ1 NAV2 NELL1 NEO1 NEU1 NIPSNAP3A NKD1 NPC1 NPTX2 NSD3 NSF NT5DC1 NTM NUAK2 NUDT12 NUDT4B NUMB OAZ2 OCA2 OGDHL OMG OSBPL3 OSBPL8 OSGIN1 OSR1 OSTM1 OVGP1 P2RX4 PACSIN2 PAG1 PAGE4 PAK3 PAK6 PAPSS2 PARD3B PARVA PATJ PAX5 PCDH7 PCSK5 PCSK6 PDE3A PDE4D PDLIM2 PDP2 PDPN PDZD2 PDZK1IP1 PEG10 PEX13 PF4 PFN2 PGA5 PGAM1 PHACTR3 PID1 PIEZO1 PINK1 PKD2 PKIB PLA2G15 PLA2R1 PLAAT2 PLAC1 PLAG1 PLBD2 PLCXD2 PLEKHA7 PLEKHF1 PLPP7 PLSCR3 PMEL POGK POGLUT3 POLR2B POR POU6F1 PPARGC1B PPM1E PPM1F PPP1R13L PPP1R14C PPP2R1A PPP2R2B PPP2R2C PPP4R3A PPP4R4 PPP6R3 PRKACB PRKN PRSS35 PSD2 PSEN1 PSMD10 PTGER3 PTOV1 PTPN21 PTPRU PUDP PUS10 QPCT R3HCC1L RAB11FIP5 RAB6B RASGEF1A RBP7 RCAN1 RCAN2 RDH16 RENBP RER1 RGS3 RGS4 RHBG RHOT1 RNASE1 RPP38 RPS6KC1 RRAGD RSBN1L RTL6 RTN3 SAMD12 SBSN SCG5 SCN2A SECISBP2L SELENOI SEMA4A SERINC2 SERPINA1 SETD3 SETD4 SFRP1 SGCE SH3GL3 SHANK1 SHISA4 SHROOM3 SIK2 SIK3 SIX4 SLC12A9 SLC13A4 SLC16A1 SLC16A5 SLC23A2 SLC24A3 SLC25A13 SLC25A23 SLC25A38 SLC26A2 SLC27A6 SLC2A12 SLC2A14 SLC2A3 SLC2A5 SLC30A9 SLC35A1 SLC35C1 SLC35F2 SLC37A2 SLC38A1 SLC38A11 SLC39A4 SLC3A1 SLC44A2 SLC45A3 SLC49A4 SLC66A1 SLC6A7 SLC7A4 SLC9A6 SLCO1A2 SLCO2A1 SLN SMAD6 SMAD9 SMPD1 SMPD2 SMPDL3A SMTNL2 SMYD2 SNX11 SNX12 SNX3 SNX7 SNX9 SPART SPATS2L SPHK1 SPIDR SPINDOC SPMIP2 SPOCK1 SPOCK3 SPRYD7 SRARP SRGAP2 SRI SSMEM1 ST3GAL4 STAR STARD13 STAU2 STIM2 STK17A STK26 STPG2 STX12 SUCLA2 SUZ12 SYBU SYNJ1 SYNPO2 SYT7 SYTL2 TAF11 TAF3 TAFA1 TAOK2 TAPT1 TARS1 TBC1D10B TBL1X TEAD1 TGIF2 THEMIS THY1 TIMP4 TJP3 TLCD1 TLCD4 TM4SF1 TM7SF2 TMED8 TMEM109 TMEM130 TMEM135 TMEM154 TMEM181 TMEM205 TMEM245 TMEM86A TMEM87B TMEM9 TMTC2 TNNC1 TNS3 TOX2 TOX3 TPP1 TRAPPC13 TRIM29 TRIM34 TRIM36 TRPM7 TSPAN1 TSPAN12 TSPAN31 TSPAN32 TSPAN7 TTC39A TTN TTPA TULP4 TYRO3 TYSND1 UBE2U UNC5B USP22 USP46 UST UTY VAPB VEGFA VEPH1 VGLL1 VGLL3 VPS18 VSNL1 WASF1 WFDC2 WFS1 WWC3 XPC XYLT1 XYLT2 YWHAH ZC3H13 ZNF2 ZNF644 ZNF655

Column: pone.0143436.s003.xlsx-C5-Gene_Symbol
Caption: 926 and 893 DEGs, respectively. More detailed clustering results with DEGs are shown in **S3 Table**  List of genes in each cluster.(XLSX)  Click here for additional data file
Genes (986): AAGAB ABAT ABCA8 ABHD10 ACADL ACOT13 ACSL3 ACSL5 ACTR8 ACVR2A ADAM12 ADGB AEBP1 AFG2A AGBL2 AGL AGO2 AHSA1 AKAP9 ALCAM ALDH8A1 ALG13 ALMS1 ALPG AMIGO2 ANAPC4 ANAPC5 ANKRD12 ANKRD30B ANP32A ANP32E APLF AQP11 ARHGEF3 ARHGEF37 ARID1A ARID2 ARID4B ARID5B ARL4A ARMH4 ASAP1 ASH1L ASPSCR1 ATF1 ATF2 ATG101 ATG7 ATP1B1 ATP6V0D2 ATXN10 AUH AUTS2 BACC1 BAG6 BAZ1A BAZ2B BCAR3 BCKDHA BCLAF1 BEND5 BEND7 BIN1 BIRC2 BMI1 BMPR1B BOC BORA BPTF BRCA1 BRD7 BRD8 BRINP3 BROX BTAF1 BTG1 C18orf32 C1QBP C1QTNF3 C1QTNF7 C5orf34 C6orf89 C9orf40 CABIN1 CABLES1 CACNA1D CACYBP CADPS CADPS2 CALM2 CAMK1G CAMLG CAMTA1 CAPRIN2 CARD14 CASP7 CATSPERG CBFA2T2 CBFB CBX7 CCAR1 CCDC117 CCDC150 CCDC17 CCDC28A CCDC62 CCDC97 CCN2 CCNI CCNL2 CCNY CCT4 CCT6A CD2BP2 CD320 CDC14A CDC14B CDC23 CDC42 CDC50A CDC5L CDC73 CDH13 CDH2 CDHR1 CDK11B CDK13 CDK17 CDK19 CDK4 CDK5RAP2 CDKAL1 CDO1 CEACAM1 CEP128 CEP78 CFAP126 CFAP161 CFAP20 CFAP210 CFAP276 CFAP36 CFAP52 CFAP77 CHD1 CHD6 CHD9 CHM CHMP2A CHTOP CIAO2B CILK1 CLCC1 CLDN10 CLGN CLK1 CLK4 CMTM4 CNBP CNNM1 CNOT1 CNOT2 CNOT4 CNTRL COA5 COA6 COBL COG1 COL14A1 COL4A3 COMT COQ3 COQ6 COX16 CPEB4 CPNE4 CPSF2 CPSF3 CPSF6 CREB3L4 CSNK1A1 CSNK1E CSNK1G1 CSRNP2 CSTF2 CSTF3 CSTPP1 CTBP2 CUX1 CUX2 CXorf38 CYP2C9 CYP3A7 DBT DCAF11 DCAF6 DCTN4 DCUN1D4 DDIT4 DDX24 DDX50 DEK DENND10 DHRS13 DHTKD1 DIRAS3 DIS3 DMAC1 DMD DMTF1 DNAAF6 DNAH12 DNAH14 DNAH7 DNAI3 DNAJA1 DNAJA4 DNAJC14 DNAJC8 DNAL4 DNM1L DOCK10 DONSON DPP10 DRC2 DUSP11 DUSP14 DYM EDAR EDC4 EDEM3 EEF1A1 EEF1AKMT1 EIF2B2 EIF3D EIF3E EIF3F EIF3G EIF3H EIF3K EIF4A2 EIF4ENIF1 EMSY EMX2 ENAH ENG ENKUR ENPP2 EP400 EPC1 EPHA5 ERBB4 ERC2 ERGIC2 ERRFI1 ESR1 ETV5 EVC EVI5 EXOSC10 FAF2 FAM107A FAM111B FAM149B1 FAM162B FAM32A FAM81B FANCI FAU FBXL14 FBXL3 FBXO36 FBXW10 FBXW9 FH FIP1L1 FKBP4 FNBP1 FNBP4 FRMD6 FRY FSTL5 FUBP1 FUNDC1 FXR1 FYTTD1 FZD1 G2E3 G3BP2 GABPB2 GALT GEMIN5 GET3 GLE1 GMCL1 GMDS GNA12 GNB1 GNL1 GOLGA1 GPALPP1 GPBP1 GPC5 GPC6 GPN3 GPR107 GPR63 GRAMD4 GRID1 GRIK2 GRM8 GSN GSTA4 GSTM3 GTF2A1 GTF3C5 H2AZ2 H2BC12 H2BC21 H3-3A HACD4 HAUS8 HCCS HDAC3 HDDC2 HHAT HIGD2A HINT1 HIPK2 HIVEP1 HLCS HMGB1 HMGB2 HMGN2 HMGXB4 HNRNPA1 HNRNPA2B1 HNRNPC HNRNPH1 HNRNPH3 HNRNPK HNRNPM HNRNPR HNRNPU HNRNPUL1 HOGA1 HOXB4 HOXB5 HOXB6 HOXB7 HSDL2 HSPA4 HSPE1 HTRA2 ICE2 IER3 IFITM1 IFT172 IFT25 IFT27 IFT52 IFT57 IFT80 IGSF3 IK IMMP2L IMP4 INIP INPP5F INTS10 INTS14 INTS3 IRF2BP2 ITGA6 ITGB8 ITPK1 ITPKC IWS1 JADE1 JMJD6 JRKL KANK1 KANSL1L KATNIP KCNH1 KCNK1 KCTD20 KDM1A KDM5A KDM5B KGD4 KIAA0753 KIF14 KIF16B KIF3A KLHDC3 KLHL7 KMT2E KMT5B KRCC1 KRR1 KRTAP19-3 KTN1 KYAT3 LARGE1 LAS1L LCORL LDHB LDHC LEF1 LENG1 LINGO2 LMAN2L LMLN LONP1 LPAR2 LRBA LRIG1 LRP1B LRRC1 LRRC34 LRRC49 LSG1 LSM10 LSM7 LTBP1 LUC7L3 LUZP2 MACROH2A1 MAEA MAGEA1 MAGOH MAGOHB MAK16 MAP3K5 MAP3K7 MAP7 MAPK8 MARCHF6 MATR3 MBIP MCCC1 MCMBP ME3 MEA1 MED14 MED23 MED24 MED27 MEMO1 MET METAP2 MEX3C MFAP1 MITF MKRN1 MLF1 MLLT1 MLLT3 MNS1 MOB1B MOG MPZL1 MRM2 MRPL14 MRPL50 MRPS18A MRPS25 MSANTD2 MSH6 MSR1 MTA1 MTAP MTCP1 MTDH MTF2 MTG2 MTHFD1L MTMR10 MTMR12 MTMR2 MTMR4 MXI1 MYG1 MYH4 MYO9B MYSM1 N4BP2L2 NAA20 NAA35 NASP NBPF9 NBR1 NCALD NCOA1 NDUFA9 NDUFC2 NECAP2 NEDD1 NEK1 NEK5 NELFA NELFCD NELL1 NFIA NFIB NFYA NFYB NIT1 NLGN1 NLRC4 NLRP12 NMBR NMI NNT NOA1 NOP53 NOXRED1 NR2C1 NR2F6 NRF1 NRG3 NRGN NRIP1 NRXN2 NSUN6 NTRK3 NUB1 NUDC NUDT21 NUP133 NUP188 NUP37 NUP98 NXF1 OAS1 ODF2L OGA OGN OGT OSBPL6 OTOA OTUD4 OTULIN OVOL2 OXSM P4HA2 PADI2 PAF1 PAIP1 PANK1 PAPOLA PAPPA2 PARP1 PARP6 PARVG PATZ1 PAXBP1 PBX1 PBX3 PCDH15 PCED1B PCF11 PCM1 PCNP PCNX1 PCNX4 PDE4D PDRG1 PDS5A PER3 PEX2 PFKP PGM3 PGR PGRMC1 PHF12 PHF20 PHF23 PHIP PIBF1 PIH1D1 PIK3C2A PIK3C3 PIK3R1 PKN2 PLA2G7 PLAG1 PLCB4 PLEKHA1 PLEKHA5 PLEKHJ1 PLPP2 PLPP5 PNKD PNMA1 PNN PNPLA6 PNRC1 POGZ POLR1E POLR2F PPEF2 PPID PPM1A PPP1CB PPP1CC PPP1R12A PPP1R2B PPP1R3B PPP1R3E PPP3CB PPP3R1 PPP4R2 PPP4R3B PRIM2 PRKACB PRKAG2 PRKCA PRKD3 PRKN PRMT9 PRPF3 PRPF31 PRPF38A PRPF4 PRPS2 PRR15 PRR16 PRRG1 PSIP1 PSMA7 PSME1 PTAR1 PTBP1 PTBP2 PTCHD3 PTOV1 PTPRG PUM1 PXK PXYLP1 PYGB QKI QSER1 RAB22A RAB39B RAB43 RABGAP1L RACK1 RAD17 RAD21 RAD50 RALGPS2 RALY RANBP17 RANBP3 RAP1GDS1 RASAL2 RBBP4 RBBP6 RBBP8 RBM26 RBM39 RBM4 RBM5 RBM6 RCAN2 RCL1 RCOR1 RDX RECQL REV3L RHOBTB3 RHOU RIDA RINT1 RNF113A RNF114 RNF138 RNF144B RNF25 RNF31 RNF40 RNF6 ROCK1 ROR1 RP9 RPA1 RPA3 RPAIN RPGR RPL10 RPL12 RPL13 RPL13A RPL15 RPL17 RPL18A RPL19 RPL24 RPL27 RPL3 RPL30 RPL31 RPL32 RPL35 RPL35A RPL37A RPL5 RPL9 RPS11 RPS13 RPS14 RPS15A RPS16 RPS17 RPS19 RPS20 RPS23 RPS27 RPS27A RPS28 RPS3 RPS6 RPS7 RPS9 RSBN1 RSPH4A RSRP1 RTF1 RTN4 RUVBL2 RYR2 S100PBP SAFB SAFB2 SALL2 SANBR SAP130 SAP18 SART1 SAT1 SATB1 SAXO6 SCAND1 SCAPER SCFD2 SDAD1 SEC11A SEC16B SECISBP2L SEMA3A SENP7 SERBP1 SERPINB1 SETBP1 SETD2 SF3A3 SF3B1 SF3B3 SF3B5 SH3BGRL2 SH3KBP1 SH3RF2 SHISAL2B SIAH2 SIRAL1 SIRT3 SLC25A33 SLC25A6 SLC28A3 SLC6A15 SLC7A3 SLC7A6OS SLCO3A1 SLF2 SLIT1 SLU7 SMAD3 SMARCA4 SMARCB1 SMC3 SMIM15 SMNDC1 SMURF1 SND1 SNRNP200 SNRNP70 SNRPC SNTB1 SNU13 SNW1 SNX1 SON SORBS2 SOWAHA SP100 SPA17 SPACA9 SPAG9 SPAST SPATA18 SPEN SPHKAP SPICE1 SPIN1 SREK1 SRGAP2 SRPX SRSF1 SRSF10 SRSF11 SRSF2 SRSF4 SRSF7 SSH2 ST13 ST6GAL1 STAG2 STK38L STMN1 STOML2 STPG2 STRADB SUB1 SUCO SUMO1 SYAP1 SYCP1 SYMPK TADA2A TADA3 TAF1B TASP1 TAX1BP1 TBC1D22A TBC1D31 TBC1D4 TBCCD1 TCEANC TCERG1 TCF12 TCF20 TCP1 TCP11L1 TENM1 TENT2 TESK2 TET1 TEX10 TEX36 TEX9 TGIF1 TIAL1 TIPARP TJAP1 TLDC2 TMC4 TMEM117 TMEM242 TMEM87A TMEM8B TMEM98 TMSB4Y TNKS TNPO2 TNRC6C TOB2 TOX3 TOX4 TP53BP1 TP53BP2 TP53I11 TPD52L2 TPM3 TPPP3 TRAF3IP2 TRAF4 TRANK1 TRDMT1 TRIM2 TRIM33 TRIM37 TRIM44 TRIP12 TRNAU1AP TRPM7 TSC1 TSC22D1 TSEN15 TSPAN7 TTC21A TTF1 TUBA4A TUBB2A TWSG1 TXLNG TXNL1 TXNL4A TYMP UBA3 UBA5 UBALD2 UBE2D3 UBE2V2 UBL5 UBOX5 UBTD2 ULK3 UNC79 UPP1 USP1 USP24 USP34 USP4 USP47 UST VNN1 VNN2 VPS54 WAC WASHC1 WASHC3 WDHD1 WDR33 WDR6 WDR76 WWOX XK XPO4 XPR1 XRCC1 XRCC6 YAP1 YIPF2 ZBTB11 ZBTB20 ZC3H11A ZC3H15 ZC3HAV1 ZCCHC10 ZCCHC14 ZCCHC8 ZCRB1 ZFAND5 ZFP1 ZFP30 ZFX ZFYVE1 ZMYM2 ZMYM4 ZMYND8 ZNF133 ZNF143 ZNF148 ZNF184 ZNF189 ZNF211 ZNF236 ZNF277 ZNF280D ZNF300 ZNF317 ZNF33B ZNF384 ZNF436 ZNF502 ZNF507 ZNF530 ZNF568 ZNF574 ZNF613 ZNF618 ZNF624 ZNF677 ZNF692 ZNF703 ZNF711 ZNF79 ZNF804B ZNF830 ZNF862 ZNRF1 ZRANB2 ZSCAN29

Column: pone.0143436.s003.xlsx-C6-Gene_Symbol
Caption: 926 and 893 DEGs, respectively. More detailed clustering results with DEGs are shown in **S3 Table**  List of genes in each cluster.(XLSX)  Click here for additional data file
Genes (643): AAR2 AARS1 AATF ABCE1 ABT1 ACAD9 ACBD6 ACOT4 ACP1 ADAT2 ADSL AGFG1 AGL AHCY AIMP2 AK1 AK3 ALG8 AMMECR1L ANAPC1 ANKRD10 ANKRD37 ANKRD39 AP3B1 APEX1 APOBEC2 APOOL ARL3 ARPC1A ARRDC4 ASAP3 ASTN2 ATAD2 ATAD3A ATG12 ATIC ATM ATP11C AXDND1 BACH2 BASP1 BBS5 BCAS2 BCL9 BCS1L BID BIVM BLMH BLTP3B BMF BMS1 BOLA2B BTF3 BTF3L4 BUD31 BZW1 C12orf43 C19orf53 C2orf76 C5orf34 CADM2 CAMKMT CAPSL CASK CASKIN1 CBX3 CBX5 CCDC86 CCNA2 CCNB1 CCT7 CD209 CD44 CDC26 CEBPG CENPW CEP290 CEP295 CHAF1A CHAF1B CHEK1 CHEK2 CHTF8 CHURC1 CINP CLDN10 CLDN12 CLEC10A CLOCK CLP1 CLSPN CMSS1 CNOT7 COA7 COG5 COMMD3 COMMD5 COMMD9 COP1 COPS2 COQ6 COQ8A COX15 COX17 CPAP CPD CPSF1 CPSF3 CPSF4 CRADD CRBN CSNK2A1 CSTF2T CSTF3 CTR9 CXCL2 CXXC1 DAP3 DARS1 DBF4 DCTPP1 DDIAS DDX1 DDX20 DDX21 DDX31 DDX39A DDX56 DENR DERA DHX29 DHX32 DIABLO DKC1 DNA2 DNPH1 DNTTIP2 DPH1 DPM1 DRG1 DSCC1 DTL DUT E2F3 E2F5 EBNA1BP2 ECSIT EEF1B2 EEF1D EEF1E1 EEF1G EHF EI24 EIF1AX EIF2A EIF2S1 EIF2S3 EIF3B EIF3C EIF3L EIF3M EIF4A1 EIF4B EIF6 ELAC2 ELOVL5 ELP2 ELP3 ENO1 EPB41L4A ERLIN1 ERP29 EXOSC1 EXOSC3 EXOSC4 EXOSC5 EZH2 FAM107B FAM120A FANCM FARSA FASTKD2 FASTKD4 FBF1 FERRY3 FMN1 FRA10AC1 FSAF1 FUT8 FZD6 GADD45A GADD45GIP1 GAR1 GCN1 GEMIN6 GINS2 GJA9 GLE1 GLO1 GLRX3 GMFB GMPS GNA12 GNL3 GPATCH4 GRB14 GRB2 GRHPR GRIK5 GRSF1 GSR GSTO1 GTF2F2 GTF3C2 H2AC15 HARS1 HARS2 HAT1 HAUS3 HCN1 HDAC2 HDGF HEATR1 HEATR3 HELLS HERPUD2 HILPDA HIRA HNRNPH2 HPF1 HSPA14 HTR3B HYAL3 IDH3A IFT81 IGDCC4 IL4I1 IMMP2L INIP INTS13 IPO5 IRAK1 ISG20 KARS1 KLB KLHL41 KPNA2 LAMC2 LANCL1 LARP1 LARS1 LDAF1 LDLRAD3 LGTN LIG3 LIPT1 LMNB1 LMNB2 LPCAT3 LSM12 LSM3 LTA4H LYPLA1 LYPLAL1 MACF1 MAD2L1 MALSU1 MAN1A2 MAP3K7 MAP3K8 MAPKAPK5 MCM4 MCM5 MCM6 MCM7 MCRIP2 MCUR1 MED21 MED6 MEMO1 METAP1D METAP2 METTL8 MICOS13 MICU2 MINPP1 MIS18A MIX23 MKI67 MLLT10 MMP7 MORC2 MPHOSPH10 MPLKIP MRPL11 MRPL13 MRPL17 MRPL19 MRPL2 MRPL20 MRPL21 MRPL30 MRPL32 MRPL35 MRPL36 MRPL37 MRPL4 MRPL43 MRPL45 MRPL51 MRPL9 MRPS10 MRPS15 MRPS16 MRPS18C MRPS21 MRPS24 MRPS26 MRPS30 MTERF3 MTPAP MTRES1 MYC NAA25 NAA30 NAA50 NAE1 NCAPH2 NCOA7 NDC80 NDUFAF1 NDUFAF4 NDUFB2 NDUFC2 NGDN NHP2 NIF3L1 NIP7 NKRF NME1 NME2 NOB1 NOC3L NOLC1 NOP16 NOP56 NOP58 NOP9 NPM1 NPM3 NR2C2 NSL1 NSMAF NSMCE2 NSUN2 NTMT1 NUCLEOLIN NUDT5 NUF2 NUP155 NUP54 NUP85 NXT2 OBSL1 OIT3 OLA1 OPA1 ORC1 ORC6 OSBPL3 OSGEP OSGIN2 PABPC1 PABPC4 PABPN1 PAFAH1B2 PAICS PAK1 PAK1IP1 PBDC1 PCID2 PCMT1 PDCD11 PDCD2 PDCD5 PDGFC PDSS1 PDXK PES1 PHC2 PHC3 PIAS2 PLD5 PNO1 PNPT1 POGLUT2 POLD1 POLE2 POLR1B POLR1C POLR1D POLR2E POLR2F POLR2H POLR3K POLRMT POP7 PPAN PPP1R14B PPWD1 PRELID1 PRKCH PRKCI PRKN PRMT3 PRMT5 PRPF40A PRPS2 PRUNE1 PSMA5 PSMC2 PSMD3 PSMD5 PSMD6 PSME3 PSMG4 PTCD3 PTGES3 PTPN22 PTS PUM3 PURB PUS1 PUS3 PUS7 PWP1 PWP2 QNG1 QPCTL R3HCC1 RAB10 RABEPK RAD18 RALY RANBP2 RBKS RBM15B RBMS1 RBMX RCL1 RECQL REEP3 REX1BD RFC3 RFC5 RFXANK RHOJ RIOK1 RMP64 RNASEH1 RNASEH2B RND3 RNF128 RO60 RPA2 RPF2 RPL10A RPL11 RPL18 RPL21 RPL22L1 RPL23 RPL23A RPL27A RPL28 RPL29 RPL35 RPL36A RPL4 RPL7A RPL7L1 RPL8 RPLP2 RPP21 RPP25L RPS12 RPS14 RPS18 RPS2 RPS21 RPS25 RPS27 RPS5 RPSA RPUSD1 RRP12 RRP1B RRP8 RRP9 RRS1 RSL1D1 RSL24D1 RTCB RUMY1 RUVBL1 SAP30 SAP30L SCP2 SELENOH SFI1 SFRP2 SGTA SHOC2 SIVA1 SKA1 SLC16A3 SLC1A1 SLC22A15 SLC34A2 SLC38A2 SLC39A6 SLC9A4 SLF2 SMAD4 SMARCC1 SMIM20 SMO SNRPD1 SNRPD2 SNRPG SOD2 SPATA17 SPDL1 SPDYA SRFBP1 SSB SSBP1 SSRP1 STPG2 STX3 SUPT20H SURF1 SURF6 SWSAP1 SYNCRIP TAC1 TAF12 TAF15 TBC1D5 TBCE TERF2 TEX30 TFAM TFB1M TFB2M TFDP1 TFPI2 THG1L THOC1 THOC5 THOC7 THOP1 THUMPD3 TIMCC TIMM13 TIMM44 TIMM50 TIMM8A TIMM9 TIPIN TJP2 TMED5 TMEM126A TMEM184C TMEM186 TMEM223 TMEM230 TMEM70 TMTC4 TNNT3 TOMM70 TRIM27 TRIP13 TRMT1 TRMT6 TSFM TSN TSR1 TTC13 TTC3 TYMS UBA6 UBE2K UBE2Q2 UBE3D UBFD1 UBL7 UBR5 UGT8 UHRF1 UHRF2 UMPS UQCR11 URB1 URI1 USP28 USP3 USP40 UTP14A UTP4 UTRN VPS45 VRK1 WAC WDR12 WDR26 WDR3 WDR33 WDR43 WDR46 WDR5 WDR53 WDR74 WIPI2 WNT2B XPO5 XRN2 YBX3 YME1L1 ZBTB1 ZC3H14 ZC3HC1 ZDHHC16 ZFP90 ZNF106 ZNF146 ZNF207 ZNF232 ZNF280C ZNF32 ZNHIT3 ZNRD2 ZWILCH
